Paper: PMC12169730
Gene lists read by software from the paper's tables and supplementary files (Rummagene). Names were converted to human gene symbols, whatever the organism studied; row order is not kept.

Column: main.nxml-Table_1-Gene
Genes (20): ADD2, ALDH1L1, AMDHD1, C14orf132, CPA4, EFEMP1, FMOD, GDF15, GPR37, LIF, NEFL, NPR3, PAEP, RUNDC3B, SEMA3C, SLC4A3, TRIB3, TRNP1, TUB, UGT2A3
